Paper: PMC9116730
Gene lists read by software from the paper's tables and supplementary files (Rummagene). Names were converted to human gene symbols, whatever the organism studied; row order is not kept.

Column: v1.xml-Table_1-uniprot_ID
Genes (8): GSDMD MFN2 NUP43 PAK2 PARN RECQL5 RING1 RNF4
